Paper: PMC12054253 (part 3 of 3)
Source: Rummagene, which extracts columns of genes from supplementary tables. Genes are given as human symbols even where the study used another organism, and not in the table's order.

Column: Table4.xlsx-Overlap-geneID
Genes (1878): A4GALT, AAAS, AAMDC, AARSD1, ABAT, ABCA5, ABCA8, ABCC1, ABCC10, ABCC5, ABHD11, ABHD12, ABHD3, ABI1, ABI2, ABL2, ABLIM1, ACACA, ACAD8, ACADM, ACD, ACER3, ACOX1, ACP1, ACSL3, ACSL4, ACTR1B, ACY1, ADA, ADAM15, ADAR, ADAT1, ADD1, ADD3, ADGRG6, ADGRL1, ADNP, ADSL, AFDN, AFMID, AGAP3, AGFG1, AGPS, AGTPBP1, AIG1, AK2, AKAP12, AKAP8, AKAP8L, AKR1A1, ALDH3A1, ALDH4A1, ALG8, ALG9, ALKBH2, ALKBH3, ALS2, AMD1, AMMECR1L, AMPH, ANAPC1, ANAPC13, ANGEL2, ANKFY1, ANKHD1, ANKLE2, ANKRD11, ANKRD13B, ANKRD16, ANKRD27, ANKRD28, ANKRD44, ANKS6, ANLN, ANTKMT, ANTXR1, ANXA2, AOPEP, AP1S2, AP2B1, AP2M1, AP4E1, APAF1, APBB2, APH1A, API5, APLP1, APOBEC3B, APOBEC3F, APOBEC3G, APOL1, APOL2, APOL3, APP, APPBP2, APPL1, APTX, ARFGAP2, ARGLU1, ARHGAP12, ARHGAP17, ARHGAP19, ARHGAP23, ARHGAP28, ARHGAP31, ARHGEF10, ARHGEF17, ARID4B, ARIH2, ARL6, ARMC10, ARMC7, ARMC8, ARMC9, ARMCX5, ARMCX6, ARMH3, ARRB2, ARSD, ARSL, ASAH2, ASAH2B, ASAP1, ASAP2, ASCC2, ASH1L, ASH2L, ASPH, ASRGL1, ASXL1, ATAT1, ATF7, ATG4D, ATG5, ATG7, ATL3, ATM, ATMIN, ATOH8, ATP10D, ATP11A, ATP11C, ATP2C1, ATP5IF1, ATP6V0B, ATP6V1H, ATP7A, ATPAF1, ATPSCKMT, ATRN, ATXN2L, ATXN3, ATXN7L1, ATXN7L3, AURKB, AXL, B3GALNT2, B4GALT3, BABAM1, BACC1, BAG4, BAG6, BARD1, BAZ2B, BBS1, BBS7, BBX, BCAR1, BCAS2, BCAT2, BCCIP, BCL2L11, BCL7B, BCL9, BDH2, BECN1, BICD1, BLOC1S5, BMAL2, BMPER, BOLA3, BORA, BPNT2, BPTF, BRD4, BRD8, BRIP1, BROX, BRPF3, BSCL2, BTBD3, BTD, BTF3L4, BTN3A2, C12orf75, C1QTNF1, C1RL, C2, C2CD3, C2orf68, C4B, C4BPB, C6orf89, C8orf58, CAD, CALU, CAMK1, CAMK2D, CAMSAP2, CAMTA1, CAMTA2, CAP2, CARD16, CARNMT1, CASK, CASP10, CASP2, CASP3, CAST, CBS, CBX2, CBY1, CC2D2A, CCBE1, CCDC107, CCDC126, CCDC138, CCDC14, CCDC186, CCDC24, CCDC25, CCDC34, CCDC66, CCDC77, CCDC82, CCDC88A, CCDC90B, CCM2, CCND3, CCNF, CCNH, CCNJ, CCNL2, CCNQ, CCNT2, CCPG1, CD2BP2, CD46, CD58, CD70, CDC123, CDC25A, CDC25B, CDC25C, CDC42SE1, CDC50A, CDC7, CDCA3, CDCA7, CDIP1, CDIPT, CDK11B, CDK17, CDK2, CDK20, CDK5, CDK5RAP2, CDR2, CDV3, CEBPZOS, CENPA, CENPE, CENPI, CENPO, CENPU, CENPX, CEP104, CEP128, CEP135, CEP170, CEP290, CEP57, CEP57L1, CEP70, CEP76, CEP78, CEP89, CEP95, CFH, CFLAR, CGGBP1, CHAF1B, CHD3, CHD4, CHEK1, CHEK2, CHKA, CHM, CHPF2, CHURC1-FNTB, CIAO2A, CIB1, CIBAR1, CIP2A, CIRBP, CKLF, CLASP1, CLCN3, CLCN6, CLDND1, CLINT1, CLN3, CLPTM1L, CLSTN1, CMC1, CMTM7, CNN3, CNOT10, CNOT2, CNOT4, CNOT6, CNOT6L, CNOT7, CNPY2, CNST, CNTLN, CNTNAP3, CNTNAP3B, COG5, COL12A1, COL4A5, COL4A6, COL5A1, COMMD2, COP1, COPB1, COPB2, COPS2, COPS7A, COQ4, COQ6, COX16, CPLANE1, CPNE1, CPNE7, CREBBP, CRK, CROCC, CROT, CRTC2, CRYZ, CRYZL1, CSDE1, CSNK1D, CSNK1E, CSNK1G3, CSTF3, CTC1, CTDP1, CTDSPL, CTNND1, CTNS, CUL2, CUL4A, CUL9, CUX1, CWC27, CXADR, CYB561A3, CYB5A, CYB5R2, CYBC1, CYLD, CYP2S1, DAP3, DARS2, DBF4B, DCAF10, DCAF11, DCAF6, DCAKD, DCLRE1B, DCP2, DCTN2, DCUN1D2, DCUN1D4, DDR1, DDX18, DDX19B, DDX31, DDX50, DELE1, DEMA1, DENND10, DENND5B, DEPDC1, DEPDC1B, DEPDC4, DEPDC5, DERA, DERL1, DFFA, DGCR2, DGLUCY, DHPS, DHRS11, DHRS4, DHX30, DIDO1, DIP2A, DIS3L2, DISP1, DKK3, DLD, DLG1, DMAC2, DMKN, DMXL1, DNAJB12, DNAJB2, DNAJC12, DNAJC27, DNASE1L1, DNM2, DNMT1, DOCK1, DOCK10, DOCK11, DOCK4, DPH1, DPH3, DPH7, DPM2, DPP8, DPY19L1, DPY19L3, DPY19L4, DRC8, DROSHA, DSN1, DTNB, DTYMK, DUS2, DUSP10, DUSP11, DUSP12, E2F6, EAF1, EAF2, EBPL, ECI2, ECT2, EDIL3, EDRF1, EED, EEF2K, EFCAB14, EFEMP2, EGLN1, EHMT2, EIF1, EIF1AD, EIF2A, EIF2AK4, EIF2B3, EIF3E, EIF3K, EIF4A2, EIF4E2, EIF6, ELF2, ELK4, ELMO2, ELMOD3, ELOC, ELOVL1, ELP1, ELP2, ELP3, EMP3, EMSY, ENAH, ENG, ENOPH1, ENSA, ENTPD6, EPB41L1, EPB41L5, EPG5, EPS15L1, ERBB3, ERBIN, ERC1, ERCC2, ERCC3, ERCC5, ERCC6, ERI2, ERMP1, ERP29, ERRFI1, ERV3-1, ESS2, ESYT1, ETFDH, ETNK2, ETV1, ETV5, EXO1, EXOC6, EXOC7, EXOSC3, EXOSC8, EXOSC9, EXTL2, F3, FA2H, FAABTP, FAHD2A, FAM120AOS, FAM120C, FAM13B, FAM149B1, FAM161A, FAM171A1, FAM219A, FAM228B, FAM234A, FAM81A, FAM91A1, FAN1, FANCC, FANCE, FANCL, FASTKD4, FBF1, FBRS, FBXL5, FBXL6, FBXO28, FBXO38, FBXW5, FCHSD1, FDPS, FER, FEZ2, FGF5, FGFR1, FGFR1OP2, FGG, FHL1, FHL2, FIBP, FIG4, FIGNL1, FIP1L1, FIRRM, FIS1, FIZ1, FKBP1B, FKBP9, FLAD1, FLOT1, FLOT2, FLVCR1, FMR1, FN1, FNBP1L, FOCAD, FOXD1, FOXK2, FOXN3, FRAS1, FRMD5, FRYL, FSD1L, FYN, FYRD1, FYTTD1, FZD6, GAB1, GALE, GALNT10, GANAB, GART, GATB, GBP3, GCA, GCAT, GCFC2, GCH1, GCLC, GDAP2, GEMIN2, GEMIN8, GEN1, GGA3, GGNBP2, GHDC, GINS3, GIT2, GJC1, GK, GLB1L, GLE1, GLIS3, GLMN, GLMP, GLRB, GLS, GLT8D1, GLYR1, GMDS, GMIP, GMPR2, GNB5, GOLGA2, GOLM2, GORAB, GOSR2, GPALPP1, GPATCH4, GPBP1, GPBP1L1, GPHRA, GRB10, GRB7, GREB1L, GRIPAP1, GSAP, GSE1, GSK3B, GSR, GSS, GSTK1, GSTM3, GTF2H2, GTF2H2C, GTF2H3, GTF2IRD2B, GTF3A, GTPBP2, GUF1, GXYLT1, GYPC, H2AZ2, HACD1, HACL1, HADH, HARS2, HAX1, HBS1L, HCFC1R1, HDAC1, HDAC6, HDDC2, HDDC3, HDLBP, HEATR5A, HERC2, HIBCH, HINT2, HLA-DMA, HLA-DPB1, HLA-F, HLCS, HM13, HMBS, HMCES, HMGCR, HMGCS1, HMGN3, HMMR, HMOX2, HNRNPC, HNRNPH1, HNRNPK, HNRNPR, HNRNPUL1, HPS1, HPS3, HPS4, HPS5, HR, HS2ST1, HSBP1L1, HSDL2, HSPA14, ICE2, ICMT, IDH3B, IDI1, IDS, IFI16, IFNAR2, IFT122, IFT22, IFT43, IFT74, IGF2R, IKBIP, IL11RA, IL17RC, IL32, ILF3, ILK, ILRUN, IMMT, IMPA1, IMPA2, IMPDH1, ING3, INIP, INO80C, INSIG1, INSIG2, INTS13, INTS7, INTS8, IP6K1, IP6K2, IQCB1, IQCK, IRF3, IRS1, ISOC2, IST1, ITCH, ITGA6, ITGAE, ITGB1BP1, ITPRID2, ITSN1, IVD, JADE2, JAG2, JPH2, JRK, JUP, KANK1, KANSL1, KATNIP, KCNAB2, KCTD15, KCTD17, KDM1B, KDM2A, KDM4C, KDM6A, KDSR, KIAA0930, KIAA1191, KIAA2013, KIF13A, KIF16B, KIF20B, KIF2A, KIFC1, KITLG, KLHDC4, KLHL12, KLHL29, KLHL42, KLHL5, KNOP1, KNSTRN, KRABD4, L1CAM, LACTB, LAMP3, LAMTOR2, LARP1, LARP6, LATS1, LBHD1, LCMT1, LCORL, LDAH, LDB1, LEPROTL1, LETMD1, LHPP, LIAS, LIG3, LIMK2, LLGL2, LMBR1L, LMO7, LONP2, LOXL3, LPCAT2, LPCAT4, LPIN1, LRP11, LRPPRC, LRR1, LRRK1, LRSAM1, LTA4H, LTAP1, LTBP4, LTBR, LTO1, LYPLAL1, LZIC, MACROD1, MACROH2A1, MAD1L1, MAGED2, MAK16, MAN2B2, MANBA, MANEA, MANEAL, MAP2K5, MAP3K20, MAP4K2, MAP4K4, MAPDA, MAPK14, MAPK3, MAPKAP1, MARCHF7, MARCHF8, MARVELD2, MASTL, MATN2, MAX, MBD1, MBD4, MBIP, MBNL1, MBOAT2, MBTPS2, MCCC2, MCM3, MCM8, MDFIC, MDP1, ME3, MECP2, MED12, MED14, MED15, MED24, MED31, MED8, MEIS2, MELK, MELTF, MESD, METTL13, METTL17, METTL25B, METTL2B, METTL5, METTL6, MFAP5, MFF, MGME1, MGST2, MIA2, MICALL1, MICOS10, MIF4GD, MIGA1, MIMS1, MINDY1, MINDY3, MINK1, MIS12, MITD1, MIX23, MKI67, MKNK1, MKNK2, MKRN1, MKS1, MLF1, MLH1, MLLT10, MLLT3, MLXIP, MMD, MMP19, MMP24OS, MMS19, MMS22L, MNMIP1, MOB4, MON1B, MON2, MORF4L2, MOSPD1, MPDU1, MPDZ, MPHOSPH9, MPI, MPPE1, MPRIP, MPV17, MPZL1, MR1, MRFAP1L1, MRM2, MRPL22, MRPL33, MRPL51, MRPL9, MRPS11, MRPS16, MRPS18A, MRPS18C, MRPS25, MRPS27, MRS2, MRTFB, MSI2, MSL1, MSL3, MSMO1, MTAP, MTCH1, MTCL1, MTDH, MTERF4, MTFP1, MTG1, MTHFR, MTHFSD, MTMR14, MTNAP1, MTRF1, MTRR, MTUS1, MTX1, MTX2, MUS81, MVB12B, MXD4, MYCBP2, MYG1, MYH10, MYL6, MYL6B, MYO1B, MYO5C, MYO6, MYO9B, N4BP2, NAA80, NAAA, NAB2, NADSYN1, NAGK, NALCN, NAP1L1, NAP1L4, NAPA, NAPB, NAT14, NAXD, NBEA, NBEAL1, NBPF1, NBPF19, NBPF3, NBR1, NCAPG, NCAPG2, NCAPH, NCBP3, NCDN, NCOA7, NCOR1, NCOR2, NDEL1, NDFIP2, NDRG2, NDRG3, NDST2, NDUFA12, NDUFA2, NDUFA7, NDUFAF5, NDUFB10, NDUFS1, NDUFV3, NECAP2, NEDD1, NEDD8-MDP1, NEK1, NEK11, NEK2, NEMP1, NENF, NFATC3, NFE2L1, NFKBIB, NFRKB, NFX1, NGDN, NHLRC3, NICN1, NIF3L1, NIPA2, NIT1, NLRC5, NMD3, NME6, NMRAL1, NMRK1, NMT1, NMT2, NMU, NOL8, NOM1, NONO, NOP56, NPHP1, NPY4R, NQO1, NQO2, NR2C1, NRG1, NRG2, NRP1, NSD3, NSMCE1, NSMCE2, NT5C2, NT5C3A, NTAN1, NTMT1, NUBP1, NUCKS1, NUDCD1, NUDT1, NUDT14, NUDT2, NUDT5, NUMB, NUP188, NUP58, NUSAP1, NUTF2, NVL, OARD1, OAS3, OCEL1, OCIAD2, OCRL, OGDH, OLA1, OMA1, OPHN1, ORC3, ORC4, ORMDL1, OS9, OSBPL1A, OSBPL2, OSBPL8, OSGEP, OSMR, OXCT1, OXR1, P2RX5, P4HA2, PABPC4, PALLD, PAM, PAN2, PAPOLA, PAQR4, PARD3, PARL, PARN, PARP12, PARP8, PARP9, PARPBP, PATZ1, PAWR, PAXBP1, PAXX, PBX1, PBX2, PCBP2, PCBP4, PCED1A, PCGF3, PCID2, PCK2, PCNP, PCNX4, PCYT1A, PDCD2, PDCD4, PDE6D, PDK2, PDLIM5, PDP1, PDS5A, PDSS2, PER3, PEX1, PEX10, PEX19, PEX2, PFDN1, PFN2, PGBD1, PGGT1B, PGS1, PHB1, PHC3, PHF1, PHF10, PHF14, PHF19, PHF20, PHF20L1, PHF7, PHTF1, PHTF2, PHYKPL, PIAS2, PICALM, PIERCE1, PIEZO2, PIGC, PIGF, PIGG, PIGK, PIGL, PIGN, PIGO, PIGT, PIGU, PITPNA, PITPNB, PKIG, PKP4, PLA2G12A, PLAA, PLAAT3, PLCB4, PLCD3, PLD1, PLD3, PLEC, PLEKHA1, PLEKHA5, PLEKHA8, PLEKHM1, PLEKHM2, PLEKHS1, PLOD2, PLPP5, PLPPR2, PLRG1, PLSCR1, PLXND1, PMM2, PMS1, PNKD, PNPO, PODN, POLD2, POLD3, POLDIP3, POLE2, POLK, POLL, POLR1G, POLR2D, POLR3G, POLR3GL, POLR3H, POM121, POMT1, PON2, POT1, PPA2, PPHLN1, PPIE, PPIL3, PPIP5K1, PPM1B, PPM1K, PPM1M, PPOX, PPP1R12A, PPP1R18, PPP1R21, PPP1R9A, PPP2R5B, PPP2R5C, PPP2R5D, PPP2R5E, PPP3CB, PPP4R1, PPP4R2, PPP4R3B, PPP6C, PPP6R3, PPWD1, PQBP1, PRC1, PRDX5, PREB, PRELID2, PRELID3B, PREPL, PRIMPOL, PRKACA, PRKAR1A, PRKAR2A, PRKCSH, PRKX, PRMT1, PRMT2, PRPF8, PRPSAP1, PRR3, PRRG1, PRTG, PRUNE1, PRXL2A, PRXL2C, PSAP, PSEN2, PSIP1, PSMA4, PSMB3, PSMC4, PSMD11, PSMD12, PSMD9, PSME2, PSMG1, PSPC1, PSPH, PTBP2, PTCD3, PTP4A2, PTPN18, PTPN23, PTPRQ, PTPRS, PTS, PUM1, PUM2, PUS10, PUS3, PVR, PYCR1, QDPR, QRSL1, RAB11FIP1, RAB17, RAB3IP, RAB6A, RABEPK, RABGAP1L, RABGGTA, RABL2B, RAC1, RAD1, RAD51, RAD51D, RAD54B, RAET1G, RALA, RALGPS1, RANGRF, RAP1GDS1, RAPGEF2, RASGRF1, RASGRF2, RBBP5, RBBP6, RBBP9, RBIS, RBM19, RBM23, RBM3, RBM39, RBM41, RBM6, RBMS2, RBMS3, RBMX, RBMXL1, RBPMS, RBSN, RCAN1, RCCD1, RCE1, RCOR3, RCSD1, RDM1, RECK, REEP3, REEP5, RELA, REXO2, REXO5, RFC2, RGS12, RGS14, RHBDD3, RHOT1, RIGI, RIMKLB, RIPK2, RLIG1, RMDN1, RMND5B, RNASEH2B, RND3, RNF10, RNF114, RNF121, RNF138, RNF146, RNF157, RNF167, RNF170, RNF185, RNF214, RNF220, RNF6, RNFT1, RNMT, RO60, ROBO1, RPAIN, RPAP2, RPAP3, RPE, RPGR, RPL22L1, RPL26L1, RPL7L1, RPP30, RPRD2, RPS21, RPS24, RPS6KA3, RPS6KC1, RPUSD3, RTKN2, RTN2, RUFY2, RUFY3, RUMY1, RUMY2, RUNX1, RUNX1T1, RUNX2, S100A4, SAAL1, SAC3D1, SACS, SAMD12, SANBR, SAP30BP, SAT2, SC5D, SCAF11, SCAF4, SCAMP3, SCARB2, SCFD1, SCLT1, SCLY, SCOC, SCRIB, SDAD1, SDC1, SDCBP, SDHC, SDR39U1, SEC16A, SEC22A, SEC23IP, SEC24A, SECISBP2, SECISBP2L, SECTM1, SEL1L3, SELENBP1, SEMA4F, SENP2, SENP5, SENP7, SENP8, SEPTIN10, SEPTIN11, SEPTIN6, SEPTIN9, SERAC1, SERF2, SERPINB1, SESTD1, SETD2, SETD4, SETD6, SETD9, SETDB1, SEZ6L2, SGCE, SGSH, SGSM2, SGSM3, SH2D5, SH3D19, SH3GLB1, SH3GLB2, SH3TC1, SH3YL1, SHARPIN, SHC1, SHF, SHKBP1, SIK3, SIM2, SIPA1, SIRAL2, SKA2, SKP2, SLAMF7, SLC10A7, SLC12A2, SLC12A4, SLC16A1, SLC16A4, SLC1A3, SLC22A5, SLC25A25, SLC25A26, SLC25A27, SLC25A39, SLC25A51, SLC26A6, SLC27A1, SLC29A2, SLC2A10, SLC30A6, SLC30A7, SLC33A1, SLC35A2, SLC35B1, SLC35B3, SLC35B4, SLC35D2, SLC35F5, SLC35G1, SLC38A6, SLC39A11, SLC39A7, SLC41A3, SLC44A2, SLC4A7, SLC66A1, SLC67A2, SLC6A6, SLC7A6, SLC9A5, SLC9D1, SLMAP, SLTM, SMAD5, SMARCA1, SMARCA2, SMC4, SMG7, SMIM13, SMIM19, SMIM29, SMIM30, SMIM7, SNAP25, SNAPC3, SNAPIN, SNF8, SNX13, SNX14, SNX21, SNX24, SNX27, SNX9, SORBS2, SOS1, SOS2, SP100, SP110, SP140L, SP2, SPA17, SPAG5, SPICE1, SPIN1, SPIN3, SPIRE2, SPOCK3, SPOUT1, SPTAN1, SPTBN1, SQSTM1, SRD5A1, SRP72, SRSF1, SRSF10, SRSF5, SRSF7, SSH3, ST3GAL3, ST6GALNAC1, ST7, ST7L, STAG1, STAT1, STAT6, STAU1, STING1, STK16, STRADA, STRADB, STRAP, STRN4, STX18, STX2, STXBP2, STYXL1, SUCO, SUGP2, SUGT1, SULF1, SUMF1, SUN1, SUPT20H, SUPT5H, SVBP, SYNGR1, SYNJ2BP-COX16, SYNPO, SYNRG, SYT15B, SZRD1, TAF1C, TAF1D, TAF5L, TAF8, TAOK2, TARDBP, TASOR, TASOR2, TATDN2, TATDN3, TBC1D13, TBC1D19, TBC1D2, TBC1D23, TBC1D31, TBC1D8, TBC1D9B, TBCEL, TBL1X, TCAIM, TCEA1, TCEA2, TCF19, TCF7L2, TCTN2, TCTN3, TDP1, TDRD3, TDRKH, TEDC2, TENM2, TERF2, TES, TEX30, TFAM, TFCP2, TFE3, TFIP11, TFPI, TGFBR2, TGOLN2, THEM4, THOC5, THRA, THUMPD1, THUMPD3, TIA1, TIMM50, TIMM9, TINF2, TJP1, TLCD5, TM2D1, TM9SF1, TMBIM4, TMCC1, TMED4, TMED5, TMED7-TICAM2, TMEM11, TMEM116, TMEM120A, TMEM126B, TMEM131, TMEM132A, TMEM139, TMEM14B, TMEM161B, TMEM167A, TMEM168, TMEM170A, TMEM18, TMEM182, TMEM184C, TMEM205, TMEM237, TMEM248, TMEM259, TMEM38A, TMEM39B, TMEM41A, TMEM41B, TMEM50B, TMEM52B, TMEM62, TMEM67, TMEM69, TMEM8B, TMEM9B, TMPO, TMSB15B, TMTC3, TMUB2, TNFRSF10B, TNIP1, TNIP2, TNNT2, TNRC6B, TOE1, TOLLIP, TOM1L1, TOMM40L, TOMM6, TOP6BL, TP53INP1, TPD52L1, TPGS2, TPM2, TPM3, TPST1, TRAF3, TRAFD1, TRAPPC1, TRAPPC12, TRAPPC3, TRAPPC4, TRDMT1, TRIM11, TRIM16, TRIM2, TRIM26, TRIM4, TRIM41, TRIM5, TRIM56, TRIM8, TRIOBP, TRIP10, TRIP4, TRMT112, TRMU, TROAP, TRPC4AP, TRPT1, TSC22D1, TSEN15, TSEN2, TSEN54, TSFM, TSLIG2, TSPAN14, TSPAN17, TSPAN6, TSPAN9, TSPO, TSR1, TSR3, TST, TTBK2, TTC13, TTC17, TTC8, TTL, TTLL3, TTLL4, TTLL5, TTPAL, TUBG2, TUBGCP4, TUFT1, TXK, TXNDC9, TXNRD1, TXNRD2, TXNRD3, TYW3, TYW5, U2AF1, U2AF1L4, UBA2, UBAC2, UBAP2, UBAP2L, UBE2A, UBE2D4, UBE2H, UBE2K, UBE2Q2, UBE3B, UBIAD1, UBL7, UBN1, UBQLN1, UBR5, UBR7, UBXN1, UBXN2A, UCHL5, UFC1, UFD1, UGGT2, UIMC1, UMAD1, UMPS, UNK, UQCC1, UQCR11, USE1, USF2, USP21, USP28, USP39, USP40, USP45, USP54, USP6NL, UTP4, VAMP1, VAMP3, VAMP7, VAPB, VCAN, VCF1, VCP, VEZT, VHL, VKORC1L1, VMA21, VPS13B, VPS26C, VPS28, VPS29, VPS35L, VPS8, VRK3, VWA8, WARS1, WARS2, WASHC2A, WASHC2C, WASHC5, WDR19, WDR33, WDR45, WDR74, WDR81, WDSUB1, WWC3, WWOX, WWP2, XPNPEP1, XPO1, YAP1, YBX3, YIF1A, YIPF1, YME1L1, YWHAB, ZBTB49, ZC3H11A, ZC3H14, ZC3H18, ZCCHC10, ZDHHC14, ZDHHC16, ZDHHC3, ZFAND1, ZFAND3, ZFP41, ZFYVE26, ZFYVE27, ZFYVE28, ZMYM1, ZMYM4, ZMYND15, ZMYND8, ZNF107, ZNF138, ZNF16, ZNF185, ZNF189, ZNF195, ZNF2, ZNF205, ZNF207, ZNF211, ZNF248, ZNF251, ZNF266, ZNF268, ZNF274, ZNF28, ZNF286A, ZNF317, ZNF333, ZNF410, ZNF45, ZNF451, ZNF484, ZNF493, ZNF512, ZNF519, ZNF544, ZNF548, ZNF549, ZNF559, ZNF561, ZNF562, ZNF584, ZNF608, ZNF615, ZNF623, ZNF638, ZNF644, ZNF692, ZNF706, ZNF714, ZNF718, ZNF738, ZNF740, ZNF75A, ZNF76, ZNF768, ZNF821, ZNF844, ZNG1B, ZNG1E, ZNG1F, ZRANB3, ZSCAN2, ZSCAN31, ZSWIM8, ZWINT, ZXDC, ZZEF1, ZZZ3

Column: Table4.xlsx-Overlap-symbol
Genes (1882): A4GALT, AAAS, AAMDC, AARSD1, ABAT, ABCA5, ABCA8, ABCC1, ABCC10, ABCC5, ABHD11, ABHD12, ABHD3, ABI1, ABI2, ABL2, ABLIM1, ACACA, ACAD8, ACADM, ACD, ACER3, ACOX1, ACP1, ACSL3, ACSL4, ACTR1B, ACY1, ADA, ADAM15, ADAR, ADAT1, ADD1, ADD3, ADGRG6, ADGRL1, ADNP, ADSL, AFDN, AFMID, AGAP3, AGFG1, AGPS, AGTPBP1, AIG1, AK2, AKAP12, AKAP8, AKAP8L, AKR1A1, ALDH3A1, ALDH4A1, ALG8, ALG9, ALKBH2, ALKBH3, ALS2, AMD1, AMMECR1L, AMPH, ANAPC1, ANAPC13, ANGEL2, ANKFY1, ANKHD1, ANKLE2, ANKRD11, ANKRD13B, ANKRD16, ANKRD27, ANKRD28, ANKRD44, ANKS6, ANLN, ANTKMT, ANTXR1, ANXA2, AOPEP, AP1S2, AP2B1, AP2M1, AP4E1, APAF1, APBB2, APH1A, API5, APLP1, APOBEC3B, APOBEC3F, APOBEC3G, APOL1, APOL2, APOL3, APP, APPBP2, APPL1, APTX, ARFGAP2, ARGLU1, ARHGAP12, ARHGAP17, ARHGAP19, ARHGAP23, ARHGAP28, ARHGAP31, ARHGEF10, ARHGEF17, ARID4B, ARIH2, ARL6, ARMC10, ARMC7, ARMC8, ARMC9, ARMCX5, ARMCX6, ARMH3, ARRB2, ARSD, ARSL, ASAH2, ASAH2B, ASAP1, ASAP2, ASCC2, ASH1L, ASH2L, ASPH, ASPRV1, ASRGL1, ASXL1, ATAT1, ATF7, ATG4D, ATG5, ATG7, ATL3, ATM, ATMIN, ATOH8, ATP10D, ATP11A, ATP11C, ATP2C1, ATP5IF1, ATP6V0B, ATP6V1H, ATP7A, ATPAF1, ATPSCKMT, ATRN, ATXN2L, ATXN3, ATXN7L1, ATXN7L3, AURKB, AXL, B3GALNT2, B4GALT3, BABAM1, BACC1, BAG4, BAG6, BARD1, BAZ2B, BBS1, BBS7, BBX, BCAR1, BCAS2, BCAT2, BCCIP, BCL2L11, BCL7B, BCL9, BDH2, BECN1, BICD1, BLOC1S5, BMAL2, BMPER, BOLA3, BORA, BPNT2, BPTF, BRD4, BRD8, BRIP1, BROX, BRPF3, BSCL2, BTBD3, BTD, BTF3L4, BTN3A2, C12orf75, C1QTNF1, C1RL, C2, C2CD3, C2orf68, C4B, C4BPB, C6orf89, C8orf58, CAD, CALU, CAMK1, CAMK2D, CAMSAP2, CAMTA1, CAMTA2, CAP2, CARD16, CARNMT1, CASK, CASP10, CASP2, CASP3, CAST, CBS, CBX2, CBY1, CC2D2A, CCBE1, CCDC107, CCDC126, CCDC138, CCDC14, CCDC186, CCDC24, CCDC25, CCDC34, CCDC66, CCDC77, CCDC82, CCDC88A, CCDC90B, CCM2, CCND3, CCNF, CCNH, CCNJ, CCNL2, CCNQ, CCNT2, CCPG1, CD2BP2, CD46, CD58, CD70, CDC123, CDC25A, CDC25B, CDC25C, CDC42SE1, CDC50A, CDC7, CDCA3, CDCA7, CDIP1, CDIPT, CDK11B, CDK17, CDK2, CDK20, CDK5, CDK5RAP2, CDR2, CDV3, CEBPZOS, CENPA, CENPE, CENPI, CENPO, CENPU, CENPX, CEP104, CEP128, CEP135, CEP170, CEP290, CEP57, CEP57L1, CEP70, CEP76, CEP78, CEP89, CEP95, CFH, CFLAR, CGGBP1, CHAF1B, CHD3, CHD4, CHEK1, CHEK2, CHKA, CHM, CHPF2, CHURC1-FNTB, CIAO2A, CIB1, CIBAR1, CIP2A, CIRBP, CKLF, CLASP1, CLCN3, CLCN6, CLDND1, CLINT1, CLN3, CLPTM1L, CLSTN1, CMC1, CMTM7, CNN3, CNOT10, CNOT2, CNOT4, CNOT6, CNOT6L, CNOT7, CNPY2, CNST, CNTLN, CNTNAP3, CNTNAP3B, COG5, COL12A1, COL4A5, COL4A6, COL5A1, COMMD2, COP1, COPB1, COPB2, COPS2, COPS7A, COQ4, COQ6, COX16, CPLANE1, CPNE1, CPNE7, CREBBP, CRK, CROCC, CROT, CRTC2, CRYZ, CRYZL1, CSDE1, CSNK1D, CSNK1E, CSNK1G3, CSTF3, CTC1, CTDP1, CTDSPL, CTNND1, CTNS, CUL2, CUL4A, CUL9, CUX1, CWC27, CXADR, CYB561A3, CYB5A, CYB5R2, CYBC1, CYLD, CYP2S1, DAP3, DARS2, DBF4B, DCAF10, DCAF11, DCAF6, DCAKD, DCLRE1B, DCP2, DCTN2, DCUN1D2, DCUN1D4, DDR1, DDX18, DDX19B, DDX31, DDX50, DELE1, DEMA1, DENND10, DENND5B, DEPDC1, DEPDC1B, DEPDC4, DEPDC5, DERA, DERL1, DFFA, DGCR2, DGLUCY, DHPS, DHRS11, DHRS4, DHX30, DIDO1, DIP2A, DIS3L2, DISP1, DKK3, DLD, DLG1, DMAC2, DMKN, DMXL1, DNAJB12, DNAJB2, DNAJC12, DNAJC27, DNASE1L1, DNM2, DNMT1, DOCK1, DOCK10, DOCK11, DOCK4, DPH1, DPH3, DPH7, DPM2, DPP8, DPY19L1, DPY19L3, DPY19L4, DRC8, DROSHA, DSN1, DTNB, DTYMK, DUS2, DUSP10, DUSP11, DUSP12, E2F6, EAF1, EAF2, EBPL, ECI2, ECT2, EDIL3, EDRF1, EED, EEF2K, EFCAB14, EFEMP2, EGLN1, EHMT2, EIF1, EIF1AD, EIF2A, EIF2AK4, EIF2B3, EIF3E, EIF3K, EIF4A2, EIF4E2, EIF6, ELF2, ELK4, ELMO2, ELMOD3, ELOC, ELOVL1, ELP1, ELP2, ELP3, EMP3, EMSY, ENAH, ENG, ENOPH1, ENSA, ENTPD6, EPB41L1, EPB41L5, EPG5, EPS15L1, ERBB3, ERBIN, ERC1, ERCC2, ERCC3, ERCC5, ERCC6, ERI2, ERMP1, ERP29, ERRFI1, ERV3-1, ESS2, ESYT1, ETFDH, ETNK2, ETV1, ETV5, EXO1, EXOC6, EXOC7, EXOSC3, EXOSC8, EXOSC9, EXTL2, F3, FA2H, FAABTP, FAHD2A, FAM120AOS, FAM120C, FAM13B, FAM149B1, FAM161A, FAM171A1, FAM219A, FAM228B, FAM234A, FAM81A, FAM91A1, FAN1, FANCC, FANCE, FANCL, FASTKD4, FBF1, FBRS, FBXL5, FBXL6, FBXO28, FBXO38, FBXW5, FCHSD1, FDPS, FER, FEZ2, FGF5, FGFR1, FGFR1OP2, FGG, FHL1, FHL2, FIBP, FIG4, FIGNL1, FIP1L1, FIRRM, FIS1, FIZ1, FKBP1B, FKBP9, FLAD1, FLOT1, FLOT2, FLVCR1, FMR1, FN1, FNBP1L, FOCAD, FOXD1, FOXK2, FOXN3, FRAS1, FRMD5, FRYL, FSD1L, FYN, FYRD1, FYTTD1, FZD6, GAB1, GALE, GALNT10, GANAB, GART, GATB, GBP3, GCA, GCAT, GCFC2, GCH1, GCLC, GDAP2, GEMIN2, GEMIN8, GEN1, GGA3, GGNBP2, GHDC, GINS3, GIT2, GJC1, GK, GLB1L, GLE1, GLIS3, GLMN, GLMP, GLRB, GLS, GLT8D1, GLYR1, GMDS, GMIP, GMPR2, GNB5, GOLGA2, GOLM2, GORAB, GOSR2, GPALPP1, GPATCH4, GPBP1, GPBP1L1, GPHRA, GRB10, GRB7, GREB1L, GRIPAP1, GSAP, GSE1, GSK3B, GSR, GSS, GSTK1, GSTM3, GTF2H2, GTF2H2C, GTF2H3, GTF2IRD2B, GTF3A, GTPBP2, GUF1, GXYLT1, GYPC, H2AZ2, HACD1, HACL1, HADH, HARS2, HAX1, HBS1L, HCFC1R1, HDAC1, HDAC6, HDDC2, HDDC3, HDLBP, HEATR5A, HERC2, HIBCH, HINT2, HLA-DMA, HLA-DPB1, HLA-F, HLCS, HM13, HMBS, HMCES, HMGCR, HMGCS1, HMGN3, HMMR, HMOX2, HNRNPC, HNRNPH1, HNRNPK, HNRNPR, HNRNPUL1, HOMEZ, HPS1, HPS3, HPS4, HPS5, HR, HS2ST1, HSBP1L1, HSDL2, HSPA14, ICE2, ICMT, IDH3B, IDI1, IDS, IFI16, IFNAR2, IFT122, IFT22, IFT43, IFT74, IGF2R, IKBIP, IL11RA, IL17RC, IL32, ILF3, ILK, ILRUN, IMMT, IMPA1, IMPA2, IMPDH1, ING3, INIP, INO80C, INSIG1, INSIG2, INTS13, INTS7, INTS8, IP6K1, IP6K2, IQCB1, IQCK, IRF3, IRS1, ISOC2, IST1, ITCH, ITGA6, ITGAE, ITGB1BP1, ITPRID2, ITSN1, IVD, JADE2, JAG2, JPH2, JRK, JUP, KANK1, KANSL1, KATNIP, KCNAB2, KCTD15, KCTD17, KDM1B, KDM2A, KDM4C, KDM6A, KDSR, KIAA0930, KIAA1191, KIAA2013, KIF13A, KIF16B, KIF20B, KIF2A, KIFC1, KITLG, KLHDC4, KLHL12, KLHL29, KLHL42, KLHL5, KNOP1, KNSTRN, KRABD4, L1CAM, LACTB, LAMP3, LAMTOR2, LARP1, LARP6, LATS1, LBHD1, LCMT1, LCORL, LDAH, LDB1, LEPROTL1, LETMD1, LHPP, LIAS, LIG3, LIMK2, LLGL2, LMBR1L, LMO7, LONP2, LOXL3, LPCAT2, LPCAT4, LPIN1, LRP11, LRPPRC, LRR1, LRRK1, LRSAM1, LTA4H, LTAP1, LTBP4, LTBR, LTO1, LYPLAL1, LZIC, MACROD1, MACROH2A1, MAD1L1, MAGED2, MAK16, MAN2B2, MANBA, MANEA, MANEAL, MAP2K5, MAP3K20, MAP4K2, MAP4K4, MAPDA, MAPK14, MAPK3, MAPKAP1, MARCHF7, MARCHF8, MARVELD2, MASTL, MATN2, MAX, MBD1, MBD4, MBIP, MBNL1, MBOAT2, MBTPS2, MCCC2, MCM3, MCM8, MDFIC, MDP1, ME3, MECP2, MED12, MED14, MED15, MED24, MED31, MED8, MEIS2, MELK, MELTF, MESD, METTL13, METTL17, METTL25B, METTL2B, METTL5, METTL6, MFAP5, MFF, MGME1, MGST2, MIA2, MICALL1, MICOS10, MIF4GD, MIGA1, MIMS1, MINDY1, MINDY3, MINK1, MIS12, MITD1, MIX23, MKI67, MKNK1, MKNK2, MKRN1, MKS1, MLF1, MLH1, MLLT10, MLLT3, MLXIP, MMD, MMP19, MMP24OS, MMS19, MMS22L, MNMIP1, MOB4, MON1B, MON2, MORF4L2, MOSPD1, MPDU1, MPDZ, MPHOSPH9, MPI, MPPE1, MPRIP, MPV17, MPZL1, MR1, MRFAP1L1, MRM2, MRPL22, MRPL33, MRPL51, MRPL9, MRPS11, MRPS16, MRPS18A, MRPS18C, MRPS25, MRPS27, MRS2, MRTFB, MSI2, MSL1, MSL3, MSMO1, MTAP, MTCH1, MTCL1, MTDH, MTERF4, MTFP1, MTG1, MTHFR, MTHFSD, MTMR14, MTNAP1, MTRF1, MTRR, MTUS1, MTX1, MTX2, MUS81, MVB12B, MXD4, MYCBP2, MYG1, MYH10, MYL6, MYL6B, MYO1B, MYO5C, MYO6, MYO9B, N4BP2, NAA80, NAAA, NAB2, NADSYN1, NAGK, NALCN, NAP1L1, NAP1L4, NAPA, NAPB, NAT14, NAXD, NBEA, NBEAL1, NBPF1, NBPF19, NBPF3, NBR1, NCAPG, NCAPG2, NCAPH, NCBP3, NCDN, NCOA7, NCOR1, NCOR2, NDEL1, NDFIP2, NDRG2, NDRG3, NDST2, NDUFA12, NDUFA2, NDUFA7, NDUFAF5, NDUFB10, NDUFS1, NDUFV3, NECAP2, NEDD1, NEDD8-MDP1, NEK1, NEK11, NEK2, NEMP1, NENF, NFATC3, NFE2L1, NFKBIB, NFRKB, NFX1, NGDN, NHLRC3, NICN1, NIF3L1, NIPA2, NIT1, NLRC5, NMD3, NME6, NMRAL1, NMRK1, NMT1, NMT2, NMU, NOL8, NOM1, NONO, NOP56, NPHP1, NPY4R, NQO1, NQO2, NR2C1, NRG1, NRG2, NRP1, NSD3, NSMCE1, NSMCE2, NT5C2, NT5C3A, NTAN1, NTMT1, NUBP1, NUCKS1, NUDCD1, NUDT1, NUDT14, NUDT2, NUDT5, NUMB, NUP188, NUP58, NUSAP1, NUTF2, NVL, OARD1, OAS3, OCEL1, OCIAD2, OCRL, OGDH, OLA1, OMA1, OPHN1, ORC3, ORC4, ORMDL1, OS9, OSBPL1A, OSBPL2, OSBPL8, OSGEP, OSMR, OXCT1, OXR1, P2RX5, P4HA2, PABPC4, PALLD, PAM, PAN2, PAPOLA, PAQR4, PARD3, PARL, PARN, PARP12, PARP8, PARP9, PARPBP, PATZ1, PAWR, PAXBP1, PAXX, PBX1, PBX2, PCBP2, PCBP4, PCED1A, PCGF3, PCID2, PCK2, PCNP, PCNX4, PCYT1A, PDCD2, PDCD4, PDE6D, PDK2, PDLIM5, PDP1, PDS5A, PDSS2, PER3, PEX1, PEX10, PEX19, PEX2, PFDN1, PFN2, PGBD1, PGGT1B, PGS1, PHB1, PHC3, PHF1, PHF10, PHF14, PHF19, PHF20, PHF20L1, PHF7, PHTF1, PHTF2, PHYKPL, PIAS2, PICALM, PIERCE1, PIEZO2, PIGC, PIGF, PIGG, PIGK, PIGL, PIGN, PIGO, PIGT, PIGU, PITPNA, PITPNB, PKIG, PKP4, PLA2G12A, PLAA, PLAAT3, PLCB4, PLCD3, PLD1, PLD3, PLEC, PLEKHA1, PLEKHA5, PLEKHA8, PLEKHM1, PLEKHM2, PLEKHS1, PLOD2, PLPP5, PLPPR2, PLRG1, PLSCR1, PLXND1, PMM2, PMS1, PNKD, PNPO, PODN, POLD2, POLD3, POLDIP3, POLE2, POLK, POLL, POLR1G, POLR2D, POLR3G, POLR3GL, POLR3H, POM121, POMT1, PON2, POT1, PPA2, PPHLN1, PPIE, PPIL3, PPIP5K1, PPM1B, PPM1K, PPM1M, PPOX, PPP1R12A, PPP1R18, PPP1R21, PPP1R9A, PPP2R5B, PPP2R5C, PPP2R5D, PPP2R5E, PPP3CB, PPP4R1, PPP4R2, PPP4R3B, PPP6C, PPP6R3, PPWD1, PQBP1, PRC1, PRDX5, PREB, PRELID2, PRELID3B, PREPL, PRIMPOL, PRKACA, PRKAR1A, PRKAR2A, PRKCSH, PRKX, PRMT1, PRMT2, PRPF8, PRPSAP1, PRR3, PRRG1, PRTG, PRUNE1, PRXL2A, PRXL2C, PSAP, PSEN2, PSIP1, PSMA4, PSMB3, PSMC4, PSMD11, PSMD12, PSMD9, PSME2, PSMG1, PSPC1, PSPH, PTBP2, PTCD3, PTP4A2, PTPN18, PTPN23, PTPRQ, PTPRS, PTS, PUM1, PUM2, PUS10, PUS3, PVR, PYCR1, QDPR, QRSL1, RAB11FIP1, RAB17, RAB3IP, RAB6A, RABEPK, RABGAP1L, RABGGTA, RABL2B, RAC1, RAD1, RAD51, RAD51D, RAD54B, RAET1G, RALA, RALGPS1, RANGRF, RAP1GDS1, RAPGEF2, RASGRF1, RASGRF2, RBBP5, RBBP6, RBBP9, RBIS, RBM19, RBM23, RBM3, RBM39, RBM41, RBM6, RBMS2, RBMS3, RBMX, RBMXL1, RBPMS, RBSN, RCAN1, RCCD1, RCE1, RCOR3, RCSD1, RDM1, RECK, REEP3, REEP5, RELA, REXO2, REXO5, RFC2, RGS12, RGS14, RHBDD3, RHOT1, RIGI, RIMKLB, RIPK2, RLIG1, RMDN1, RMND5B, RNASEH2B, RND3, RNF10, RNF114, RNF121, RNF138, RNF146, RNF157, RNF167, RNF170, RNF185, RNF214, RNF220, RNF6, RNFT1, RNMT, RO60, ROBO1, RPAIN, RPAP2, RPAP3, RPE, RPGR, RPL22L1, RPL26L1, RPL7L1, RPP30, RPRD2, RPS21, RPS24, RPS6KA3, RPS6KC1, RPUSD3, RTKN2, RTN2, RUFY2, RUFY3, RUMY1, RUMY2, RUNX1, RUNX1T1, RUNX2, S100A4, SAAL1, SAC3D1, SACS, SAMD12, SANBR, SAP30BP, SAT2, SC5D, SCAF11, SCAF4, SCAMP3, SCARB2, SCFD1, SCLT1, SCLY, SCOC, SCRIB, SDAD1, SDC1, SDCBP, SDHC, SDR39U1, SEC16A, SEC22A, SEC23IP, SEC24A, SECISBP2, SECISBP2L, SECTM1, SEL1L3, SELENBP1, SEMA4F, SENP2, SENP5, SENP7, SENP8, SEPTIN10, SEPTIN11, SEPTIN6, SEPTIN9, SERAC1, SERF2, SERPINB1, SESTD1, SETD2, SETD4, SETD6, SETD9, SETDB1, SEZ6L2, SGCE, SGSH, SGSM2, SGSM3, SH2D5, SH3D19, SH3GLB1, SH3GLB2, SH3TC1, SH3YL1, SHARPIN, SHC1, SHF, SHKBP1, SIK3, SIM2, SIPA1, SIRAL2, SKA2, SKP2, SLAMF7, SLC10A7, SLC12A2, SLC12A4, SLC16A1, SLC16A4, SLC1A3, SLC22A5, SLC25A25, SLC25A26, SLC25A27, SLC25A39, SLC25A51, SLC26A6, SLC27A1, SLC29A2, SLC2A10, SLC30A6, SLC30A7, SLC33A1, SLC35A2, SLC35B1, SLC35B3, SLC35B4, SLC35D2, SLC35F5, SLC35G1, SLC38A6, SLC39A11, SLC39A7, SLC41A3, SLC44A2, SLC4A7, SLC66A1, SLC67A2, SLC6A6, SLC7A6, SLC9A5, SLC9D1, SLMAP, SLTM, SMAD5, SMARCA1, SMARCA2, SMC4, SMG7, SMIM13, SMIM19, SMIM29, SMIM30, SMIM7, SNAP25, SNAPC3, SNAPIN, SNF8, SNX13, SNX14, SNX21, SNX24, SNX27, SNX9, SORBS2, SOS1, SOS2, SP100, SP110, SP140L, SP2, SPA17, SPAG5, SPICE1, SPIN1, SPIN3, SPIRE2, SPOCK3, SPOUT1, SPTAN1, SPTBN1, SQSTM1, SRD5A1, SRP72, SRSF1, SRSF10, SRSF5, SRSF7, SSH3, ST3GAL3, ST6GALNAC1, ST7, ST7L, STAG1, STAT1, STAT6, STAU1, STING1, STK16, STRADA, STRADB, STRAP, STRN4, STX18, STX2, STXBP2, STYXL1, SUCO, SUGP2, SUGT1, SULF1, SUMF1, SUN1, SUPT20H, SUPT5H, SVBP, SYNGR1, SYNJ2BP-COX16, SYNPO, SYNRG, SYT15B, SZRD1, TAF1C, TAF1D, TAF5L, TAF8, TAOK2, TARDBP, TASOR, TASOR2, TATDN2, TATDN3, TBC1D13, TBC1D19, TBC1D2, TBC1D23, TBC1D31, TBC1D7, TBC1D8, TBC1D9B, TBCE, TBCEL, TBL1X, TCAIM, TCEA1, TCEA2, TCF19, TCF7L2, TCTN2, TCTN3, TDP1, TDRD3, TDRKH, TEDC2, TENM2, TERF2, TES, TEX30, TFAM, TFCP2, TFE3, TFIP11, TFPI, TGFBR2, TGOLN2, THEM4, THOC5, THRA, THUMPD1, THUMPD3, TIA1, TIMM50, TIMM9, TINF2, TJP1, TLCD5, TM2D1, TM9SF1, TMBIM4, TMCC1, TMED4, TMED5, TMED7-TICAM2, TMEM11, TMEM116, TMEM120A, TMEM126B, TMEM131, TMEM132A, TMEM139, TMEM14B, TMEM161B, TMEM167A, TMEM168, TMEM170A, TMEM18, TMEM182, TMEM184C, TMEM205, TMEM237, TMEM248, TMEM259, TMEM38A, TMEM39B, TMEM41A, TMEM41B, TMEM50B, TMEM52B, TMEM62, TMEM67, TMEM69, TMEM8B, TMEM9B, TMPO, TMSB15B, TMTC3, TMUB2, TNFRSF10B, TNIP1, TNIP2, TNNT2, TNRC6B, TOE1, TOLLIP, TOM1L1, TOMM40L, TOMM6, TOP6BL, TP53INP1, TPD52L1, TPGS2, TPM2, TPM3, TPST1, TRAF3, TRAFD1, TRAPPC1, TRAPPC12, TRAPPC3, TRAPPC4, TRDMT1, TRIM11, TRIM16, TRIM2, TRIM26, TRIM4, TRIM41, TRIM5, TRIM56, TRIM8, TRIOBP, TRIP10, TRIP4, TRMT112, TRMU, TROAP, TRPC4AP, TRPT1, TSC22D1, TSEN15, TSEN2, TSEN54, TSFM, TSLIG2, TSPAN14, TSPAN17, TSPAN6, TSPAN9, TSPO, TSR1, TSR3, TST, TTBK2, TTC13, TTC17, TTC8, TTL, TTLL3, TTLL4, TTLL5, TTPAL, TUBG2, TUBGCP4, TUFT1, TXK, TXNDC9, TXNRD1, TXNRD2, TXNRD3, TYW3, TYW5, U2AF1, U2AF1L4, UBA2, UBAC2, UBAP2, UBAP2L, UBE2A, UBE2D4, UBE2H, UBE2K, UBE2Q2, UBE3B, UBIAD1, UBL7, UBN1, UBQLN1, UBR5, UBR7, UBXN1, UBXN2A, UCHL5, UFC1, UFD1, UGGT2, UIMC1, UMAD1, UMPS, UNK, UQCC1, UQCR11, USE1, USF2, USP21, USP28, USP39, USP40, USP45, USP54, USP6NL, UTP4, VAMP1, VAMP3, VAMP7, VAPB, VCAN, VCF1, VCP, VEZT, VHL, VKORC1L1, VMA21, VPS13B, VPS26C, VPS28, VPS29, VPS35L, VPS8, VRK3, VWA8, WARS1, WARS2, WASHC2A, WASHC2C, WASHC5, WDR19, WDR33, WDR45, WDR74, WDR81, WDSUB1, WWC3, WWOX, WWP2, XPNPEP1, XPO1, YAP1, YBX3, YIF1A, YIPF1, YME1L1, YWHAB, ZBTB49, ZC3H11A, ZC3H14, ZC3H18, ZCCHC10, ZDHHC14, ZDHHC16, ZDHHC3, ZFAND1, ZFAND3, ZFP41, ZFYVE26, ZFYVE27, ZFYVE28, ZMYM1, ZMYM4, ZMYND15, ZMYND8, ZNF107, ZNF138, ZNF16, ZNF185, ZNF189, ZNF195, ZNF2, ZNF205, ZNF207, ZNF211, ZNF248, ZNF251, ZNF266, ZNF268, ZNF274, ZNF28, ZNF286A, ZNF317, ZNF333, ZNF410, ZNF45, ZNF451, ZNF484, ZNF493, ZNF512, ZNF519, ZNF544, ZNF548, ZNF549, ZNF559, ZNF561, ZNF562, ZNF584, ZNF608, ZNF615, ZNF623, ZNF638, ZNF644, ZNF692, ZNF706, ZNF714, ZNF718, ZNF738, ZNF740, ZNF75A, ZNF76, ZNF768, ZNF821, ZNF844, ZNG1B, ZNG1E, ZNG1F, ZRANB3, ZSCAN2, ZSCAN31, ZSWIM8, ZWINT, ZXDC, ZZEF1, ZZZ3
